Paper: PMC3121050
Source: Rummagene, which extracts columns of genes from supplementary tables. Genes are given as human symbols even where the study used another organism, and not in the table's order.

Column: v1.xml-Table_4-Candidate_gene
Genes (7): BCL2L11, CARD9, GPBAR1, GPC6, HLA-B, IL2RA, MST1
